Paper: PMC12408507
Gene lists read by software from the paper's tables and supplementary files (Rummagene). Names were converted to human gene symbols, whatever the organism studied; row order is not kept.

Column: Table1.xlsx-VARIANTS-Unnamed_18
Genes (36): TSC2, TPO, COL11A1, GDF1, FGFR2, CFTR, TTN, HBB, DDB1, RARB, CBL, PRDM6, TRPV4, FBN2, ADSL, GRIN1, TBXT, PTEN, FLNB, ZMIZ1, NKX2-5, SMARCA4, COL2A1, GATA4, POLR3A, LAMB3, TP63, FGFR1, CASK, FBN1, MN1, MAST1, KDM6A, PLCB4, ABCA12, KAT6B

Column: Table1.xlsx-VARIANTS-Unnamed_27
Genes (12): TRPV4, TRIO, ABCA12, TPO, POLR3A, TRPM4, CHD5, CUBN, CFTR, TBX20, MYH3, LAMB3
